Paper: PMC12222945
Source: Rummagene, which extracts columns of genes from supplementary tables. Genes are given as human symbols even where the study used another organism, and not in the table's order.

Column: 41598_2025_8837_MOESM2_ESM.xlsx-Sheet_1-Table_S2_Common_Differentially_expressed_genes
Genes (313): AADACL3, ABCA3, ABCC11, ABCC3, ABHD1, ABHD5, ACAD9, ACADL, ACAT1, ACE2, ACER1, ACO1, ACP7, ACSBG1, ACSL1, ACSL5, ACSM1, ACSM3, ADIG, ADORA1, AGPAT3, ALAD, AMDHD1, AMOT, ANKEF1, ANKRD33B, APOLD1, ARL5A, ASPH, ATF3, ATP11C, AWAT2, AXDND1, AZGP1, B4GALT6, BCAT2, BCL2A1, BCO2, BPIFB1, BSCL2, BSND, CAPN11, CCDC28A, CCDC93, CCN1, CD200, CD300LG, CD83, CDH15, CERS4, CERS5, CES3, CES4A, CFAP91, CHKA, CHML, CHODL, CIDEA, CIDEC, CLCNKA, CLDN11, CLHC1, CLMP, CLSTN3, CMAS, CMBL, CMKLR2, CMTM2, CMTM8, CPE, CRB1, CREG1, CSN2, CSRNP1, CYP2A6, DAPP1, DBT, DCST1, DDHD1, DECR1, DEGS1, DHCR24, DLEC1, DMTN, DOLK, DRAM2, DUSP1, EBPL, ECH1, ECHS1, ECI1, ECI2, EFCC1, EHF, ELAPOR1, ELF3, ELFN2, ELOVL3, ELOVL5, EMB, EMC9, ENPP3, EPB41L3, ERCC4, ERI2, ERICH4, FA2H, FABP4, FABP5, FAH, FAM117B, FAM151B, FAM78B, FAR1, FAR2, FBXO36, FGG, FITM2, FKBP5, FLAD1, FMO2, FMO4, FMO5, FOS, FOSB, G0S2, GADD45G, GALNT3, GALR2, GASK1B, GK, GLYAT, GNAL, GNPTAB, GPR12, GPR171, GPX3, GRAMD2B, GREB1, HACD2, HACL1, HADH, HADHB, HAS1, HK2, HMOX1, HOXA9, HSD17B1, HSD17B12, HSD17B14, HSPB7, HTATIP2, HTR2C, HYCC2, IDH1, IGSF22, IL17D, INSYN2A, KCNAB1, KIAA0319, KLHL31, KMO, KRT78, KRT79, LDAH, LGALS2, LIPE, LONRF3, LPO, LRAT, LRFN5, LRRC4, LRRC58, LRRTM2, LTF, MANSC1, MBOAT2, MBOAT7, MCEE, MCRIP2, MDM4, ME1, MESP2, MFNG, MFSD1, MGST1, MGST2, MIA2, MMD, MOGAT1, MRAS, MSRA, MT3, MTR, MUC15, MYLK3, NAMPT, NCMAP, NDUFAF1, NOS2, NPHS2, NPPC, NR4A1, NR4A2, NR4A3, NRCAM, ODAD4, OGDHL, OXSM, PAFAH2, PANK1, PAPSS2, PARM1, PCCA, PCCB, PCK2, PCTP, PDXK, PDZRN4, PECR, PEX11A, PFKFB4, PGRMC2, PHC1, PHYH, PLA2G4F, PLA2R1, PLIN1, PLIN2, PLS1, PM20D1, PNPLA3, PNPLA5, PPARG, PPM1E, PPP1R1B, PRDX5, PRKCB, PRR19, PRRG1, PSME4, PTGS2, QPCTL, RASSF8, RBM47, RCAN1, RND1, RNF125, RNF152, ROS1, S100B, SAR1B, SCD, SECISBP2L, SELENOS, SERHL2, SERPIND1, SFXN5, SGPP2, SIK1, SLC12A1, SLC16A12, SLC16A9, SLC1A1, SLC22A31, SLC27A4, SLC30A3, SLC35B4, SLC46A3, SLC5A8, SLC7A2, SLC9A2, SOAT1, SOCS3, SORD, SPP1, SPRY3, SRXN1, ST6GALNAC2, STAR, STAU2, STEAP4, STX17, SUOX, SYN2, SYT14, TC2N, TCN1, TGM5, THRSP, TLCD1, TMED8, TMEM116, TMEM164, TMEM61, TMEM86A, TMEM97, TPD52, TRIM36, TRIM55, TRIM7, TRPA1, TSKS, TSPAN12, TTC6, USP35, VKORC1L1, VSTM5, VWA8, XK, ZBTB6, ZDHHC15, ZNHIT1
